Paper: PMC9515128
Gene lists read by software from the paper's tables and supplementary files (Rummagene). Names were converted to human gene symbols, whatever the organism studied; row order is not kept.

Column: pyac025_suppl_supplementary_tables.docx-0-Gene
Caption: (P = .04) and rs10499696 (P < .001); and DRD2 rs1799978 (P = .01) (**Supplementary Table 2**)  Click here for additional data file
Genes (5): CNR1, DDC, DRD2, OXT, OXTR
